Paper: PMC7500139
Source: Rummagene, which extracts columns of genes from supplementary tables. Genes are given as human symbols even where the study used another organism, and not in the table's order.

Column: iovs-61-11-26.nxml--Unnamed_0
Caption: as a standard for normalization. Primer sequences, purchased from Bioneer, were described in the **Table**  Primers for Real-Time PCRCOL8A2PCNACDK2CDKN2ASANI1SMAD1a-SMAVimentinTGF-b1CTNNB1SLC4A11Notch1ZO1NOX4
Genes (8): COL8A2, CTNNB1, NOX4, CDKN2A, CDK2, SMAD1, PCNA, SLC4A11
